Paper: PMC3251580
Gene lists read by software from the paper's tables and supplementary files (Rummagene). Names were converted to human gene symbols, whatever the organism studied; row order is not kept.

Column: pone.0029396.s002.xls-Self_constructed_pathways-Angiogenesis
Caption: narrowly- or too broadly- defined functional categories. In addition, we constructed 22 candidate pathways (**Table S2**)  List of genes included in the 22 self-constructed candidate pathways. (XLS)  Click here for additional data file
Genes (30): NRP2 SYK ANGPT1 NOS3 ELAVL1 NRP1 EPHA2 EPHA1 FGF2 EIF2B5 VHL TFF3 ITGB3 PXN TIE1 CDH5 ARNT VEGFC SP1 STAT3 ANGPT2 FOXC2 EGLN2 VEGFA PROX1 PLP2 THSD1 SHC1 VEGFB HIF1A

Column: pone.0029396.s002.xls-Self_constructed_pathways-Apoptosis
Genes (105): TP53 H3C6 TRAF2 EDNRB TNFRSF10D TRAF4 ZNF195 CD274 TNFRSF10C MAPK8 TRIB2 CASP5 BCL7C SMAD2 BCL2L13 KRAS BCL2L12 BCL2A1 BCL7A CASP8 STK17B APAF1 RASSF1 PDCD2 CASP7 BCL2L11 TERT MLH1 TRADD CASP14 DOCK4 TNFRSF25 FADD WHR1 CASP8AP2 E2F3 STK17A TP73 CASP4 BCL2L10 CASP10 BCL10 TNFRSF21 PLXNB1 CASP9 DAP3 MAP2K5 CASP2 PIM1 BCL2L2 DAPK1 NREP JAK2 BAG3 TGFBR1 MEF2C ZC4H2 SMAD4 BAG2 PLA2G6 INHBA DAPK3 TGFB1 RIPK2 FYN CUZD1 FAS CDK2AP1 BCL2L14 GADD45A PIK3R3 TP53BP2 SOX4 LMOD1 NOD2 BAG1 CASP6 NEDD9 BAG4 BCL6 DIO1 PDCD1LG2 BAG5 BAX CASP1 CFLAR RIPK1 BID PELI1 BAZ2B MYC STK38L ZFYVE9 CDK4 SMAD3 PTEN LMO2 TNFSF10 CASP3 BAK1 CASP12 BIK SRP19 IL10 TGFBR2

Column: pone.0029396.s002.xls-Self_constructed_pathways-Aromatic_amine_metabolism
Genes (11): UGT1A4 UGT1A6 CYP1A2 NAT1 CYP1B1 UGT1A9 CYP1A1 NAT2 SULT1A2 SULT1A1 NQO1

Column: pone.0029396.s002.xls-Self_constructed_pathways-Aromatic_PAH_metabolism
Genes (20): CYP1B1 CYP1A2 NQO1 AKR1C1 CYP1A1 AKR1B10 GSTP1 NAT1 CYP3A4 AKR1C4 SULT1A1 EPHX1 MPO AKR1C3 UGT1A1 GSTM1 NAT2 SULT1A2 GSTT1 AKR1C2

Column: pone.0029396.s002.xls-Self_constructed_pathways-Arsenic
Genes (21): GPX3 PON2 GSS GSR GPX4 CTH PON3 GGH MTHFR GPX2 TP53 FOLR1 TYMS GGT1 PON1 CBS EGF GPX1 MTR GPX5 MTRR

Column: pone.0029396.s002.xls-Self_constructed_pathways-Base-Excision_Repair
Genes (23): MGMT NEIL3 FEN1 UNG POLE LIG3 PCNA POLD1 POLE2 TDG PNKP POLB SMUG1 HAP1 NTHL1 OGG1 XRCC1 PARP2 MPG NEIL1 NEIL2 APEX1 MUTYH

Column: pone.0029396.s002.xls-Self_constructed_pathways-BCG_Susceptibility
Genes (8): TNF TLR4 STAT1 TLR5 SLC11A1 IL12A IL12B CCL20

Column: pone.0029396.s002.xls-Self_constructed_pathways-Carcinogen_metabolism
Genes (44): SULT1A1 EPHA1 GSTA2 COMT GSTA3 CYP1A1 AKR1A1 GSTO1 PAPSS2 AKR1C1 CYP2C9 CYP1A2 GSTP1 EPHX1 SULT1A2 GSTM1 AHRR GSTK1 CYP7B1 CYP3A4 CYP2C19 CYP2E1 HSD17B4 CYP1B1 AKR1C4 AKR1B10 GSTM4 GSTM3 GSTT2 CYP2D6 LIPC NAT2 PAPSS1 CYP24A1 GSTA1 AKR1C2 AHR GSTA4 AKR1C3 GSTM5 GSTT1 GSTM2 NAT1 GSTZ1

Column: pone.0029396.s002.xls-Self_constructed_pathways-Cell_cycle
Genes (9): CCNE1 CCND1 CCNT2 CDKN1B BARD1 CCNH CDKN2B PAK6 CDK6

Column: pone.0029396.s002.xls-Self_constructed_pathways-Death_receptor_pathway
Genes (41): BCL7C FADD APAF1 CASP8 CFLAR FAS CASP8AP2 TNFRSF10D CASP6 CASP5 TNFSF10 BCL2L10 TNFRSF21 CDK4 BCL2L14 BAK1 BCL2L13 BCL2L11 BIK BAX BID CASP12 CASP14 BCL7A BCL2A1 CASP9 BCL10 CASP4 CASP7 TRAF2 CASP10 CASP3 CASP1 CASP2 TRAF4 BCL2L12 BCL6 BCL2L2 TNFRSF25 TNFRSF10C TRADD

Column: pone.0029396.s002.xls-Self_constructed_pathways-DNA_repair
Genes (71): MSH6 POLD4 DDB2 RFC3 NEK1 EME1 LIG4 MRE11 RFC1 RPA1 HMGB1 PMS2 EXO1 RPA4 ERCC1 MDM2 TRRAP SFN DDB1 DCLRE1C RAD50 RPA2 RAG2 ATMIN MSH5 POLE3 LIG1 POLE POLD2 RAD23B H2AX MSH4 RAD52 ZNF350 XRCC2 MAPK9 ABL1 XPA RNF11 RAG1 ATRX RFC4 RAD23A BRCA1 RFC5 DMC1 POLE4 PMS1 BRCA2 XRCC4 BAP1 XRCC6 PRKDC RINT1 MUS81 RPA3 XRCC5 RAD51D XRCC3 BARD1 MSH3 NHEJ1 PALB2 MLH1 POLE2 CETN2 RAD51C RFC2 MMS19 XPC BLM

Column: pone.0029396.s002.xls-Self_constructed_pathways-Double_Strand_Break_Repair
Genes (35): RAD52 RNF11 PALB2 XRCC5 MAPK9 XRCC4 NEK1 RAG1 LIG4 XRCC3 H2AX DMC1 MDM2 SFN ABL1 MRE11 ATRX BRCA2 EME1 PRKDC BRCA1 RAD51C XRCC2 RAD51D RAD50 BAP1 RINT1 MUS81 DCLRE1C BLM RAG2 TRRAP ZNF350 NHEJ1 XRCC6

Column: pone.0029396.s002.xls-Self_constructed_pathways-Microarrays
Genes (22): NET1 RNH1 UPK1B KRT5 S100A4 VDAC3 TRIM26 TRAK1 PIF1 SMG1 SF3B1 WTAP KRT20 SORL1 CD46 KRT13 PSMB7 MBNL2 LAMA3 MSN SSH3 STX3

Column: pone.0029396.s002.xls-Self_constructed_pathways-Mismatch_repair
Genes (10): MSH5 MSH3 PMS1 EXO1 MSH6 MLH1 MSH4 PMS2 ATMIN HMGB1

Column: pone.0029396.s002.xls-Self_constructed_pathways-MMP_pathway
Genes (29): MMP19 MMP2 TIMP3 MMP15 MMP3 TIMP4 MMP21 MMP14 MMP17 MMP8 TIMP1 MMP1 MMP20 MMP28 MMP10 MMP13 PDGFRB RECK PDGFB MMP25 ILF3 MMP27 MMP24 MMP7 MMP12 MMP9 MMP11 MMP16 MMP26

Column: pone.0029396.s002.xls-Self_constructed_pathways-Oxidative_damage
Genes (6): GPX3 GPX1 GSR GPX5 GPX2 GPX4

Column: pone.0029396.s002.xls-Self_constructed_pathways-PAH_metabolism
Genes (16): NQO1 CYP1B1 CYP1A1 AKR1C4 SULT1A2 MPO CYP3A4 AKR1C3 GSTP1 SULT1A1 AKR1C1 GSTM1 EPHX1 GSTT1 AKR1C2 AKR1B10

Column: pone.0029396.s002.xls-Self_constructed_pathways-PI3K-Akt_pathway
Genes (14): AKT2 TSC2 NF1 ILK PIK3CG PDK1 PIK3CA TSC1 AKT3 PRKAA2 PRKAB1 PRKAB2 RHEB PDK2

Column: pone.0029396.s002.xls-Self_constructed_pathways-SOX4
Genes (18): INHBA BAZ2B MEF2C ZC4H2 ZNF195 PLXNB1 TRIB2 DOCK4 MAP2K5 NEDD9 CUZD1 NREP CDK2AP1 PELI1 SRP19 STK38L H3C6 E2F3

Column: pone.0029396.s002.xls-Self_constructed_pathways-Telomere_length
Genes (20): TNKS2 WRN RECQL4 RECQL5 TERF1 RECQL ACD DKC1 TERF2 POT1 RAP1A PARP2 TEP1 TERF2IP PINX1 DDX11 CNOT12 TERT TNKS NXPH2

Column: pone.0029396.s002.xls-Self_constructed_pathways-VEGF
Genes (31): VHL NOS3 SP1 VEGFB EPHA2 ANGPT2 HIF1A PLP2 PROX1 CDH5 PXN NRP2 EGLN2 TIE1 EIF2B5 SHC1 ANGPT1 EPHA1 TFF3 THSD1 PPARA STAT3 SYK VEGFC VEGFA ITGB3 PPARG FOXC2 NRP1 ARNT ELAVL1

Column: pone.0029396.s002.xls-Self_constructed_pathways-WNT_signalling
Genes (30): SFRP4 WNT1 CER1 HSPG2 FRZB DKK3 FZD2 MAPK8 LRP5 TCF4 CSNK2A1 SFRP5 FZD8 CREB1 APC SFRP1 FZD7 BMP2 LRP6 SFRP2 DKK2 BMP1 DVL1 HNF1A WIF1 TCF3 DKK1 CTNNB1 DVL3 LEF1
